Source: Rummagene, which extracts columns of genes from supplementary tables. Genes are given as human symbols even where the study used another organism, and not in the table's order.

Genes (19): ALDH1L2, NDUFV3, THY1, MRPL40, MIA3, SUCLG1, LMAN2, LMAN1, NDUFS7, PDHA1, CD68, ANPEP, B2M, PPA2, SLC25A12, LMNB1, CLPP, TOMM22, ATP2B4
Column: bmb-57-3-143-supple.pdf-0-Unnamed_1

Genes (23): APMAP, SLC25A11, MAK16, TRABD, CYB5R1, FAHD1, PNKD, UFSP2, ABCC1, CPT2, GNAI2, LGALS8, RPUSD3, IBA57, DPP4, DHODH, ADGRE5, NDUFA12, NDUFB8, MCAT, CAT, IGFBP5, GRB2
Column: bmb-57-3-143-supple.pdf-1-TBXAS1

Genes (25): MRPS24, PYCR2, SPTBN1, LMNB2, DBI, VAT1, CTF1, LYRM4, CNTNAP1, HFE, ASPH, VDAC2, TMBIM1, FAP, VAMP2, BCAM, ACSF2, TSPAN9, CPD, RUFY2, IGFBP4, NDUFB4, NUBPL, PTPRS, RALB
Column: bmb-57-3-143-supple.pdf-2-ARSA

Genes (26): HTT, AIFM2, NDUFAF1, TRPA1, IGF2R, NCOA2, PLPP3, PTGS1, PBXIP1, ADGRL2, H1-1, FDX1, NME3, PDCD4, HNRNPL, CAVIN2, GYG1, LGALS3BP, PLCD1, ALDH6A1, UTRN, CD44, PDGFRA, SRSF10, CNP, TMEM126B
Column: bmb-57-3-143-supple.pdf-3-MTPN

Genes (23): MGST2, SIGMAR1, TBCA, TJP2, H1-10, HEXA, SDHC, COMMD8, TXN, CSTB, CMAS, PPT2, AGA, HIBCH, FBLN1, CLU, EFEMP1, HMGCL, SDHA, ECH1, DCAKD, ETHE1, CD109
Column: bmb-57-3-143-supple.pdf-4-IDH3G

Genes (29): KRT9, GPC1, FKBP1A, ACSL4, NISCH, NID1, UCHL1, PFDN1, ECHS1, DOCK11, QDPR, CTSB, SLC22A7, APP, HK1, CCDC188, MYL6, TYMS, A2M, PSAP, PCBD2, H1-0, SQSTM1, HLA-B, HEXB, CALM3, PARP1, KRT14, GAS6
Column: bmb-57-3-143-supple.pdf-5-LETM1

Genes (23): MRPL19, GDF15, TOR2A, CLCN6, PDPR, TFAM, RNPEP, TOP2A, MTERF4, ASAH1, RETSAT, C1QBP, FTH1, FDXR, GADD45GIP1, ATP5MG, NDUFAF4, COX7A2, STXBP3, ATP5F1B, NUDT9, MRPL44, OGDH
Column: bmb-57-3-143-supple.pdf-6-HADHB

Genes (26): GRPEL1, NT5E, ITM2C, MT-ND5, UQCC1, ATP1B3, GK, UQCRB, ACAA2, AK2, GLUD1, SCARB2, MAIP1, BSG, EPHX1, AGRN, TMEM106B, ACSL1, NDUFS8, OXCT1, CD9, MECR, PLD3, AK3, HSDL2, MIB1
Column: bmb-57-3-143-supple.pdf-7-SFXN1

Genes (24): PITRM1, NDUFV2, IARS2, ACOT13, HINT2, TXNIP, TST, GOT2, ALDH2, PACSIN3, NDUFA8, ACO2, SLC25A5, MMUT, VWA8, LONP1, MRPL16, SQOR, NPTN, GNAS, PDHX, PLXNB2, DLD, NIPSNAP3A
Column: bmb-57-3-143-supple.pdf-8-ATP1A1

Genes (25): PDCL3, CLIP1, DDX5, COL1A1, PUM3, HOOK3, MYO9B, TARS1, PLEKHG4, FBLIM1, CDC123, NR2F2, EIF4G2, SRP72, PHLDA2, PIP5K1A, TLN1, COL6A3, MAGED2, ARF1, ITGB1BP2, CHD4, ASNS, CDC27, MACF1
Column: bmb-57-3-143-supple.pdf-10-Unnamed_1

Genes (28): TNC, LTN1, SEC23B, EIF1, DAPK3, PFKL, NEK7, COPB1, NNMT, TGFB2, SEMA7A, ACOX3, ACTA2, MTHFD2, STK17B, FERMT2, FLNB, UNC5B, SEC24D, PARVA, IGFBP3, PNPLA6, PSME4, PRPS1, ELN, MAP1LC3B, MICAL2, ACLY
Column: bmb-57-3-143-supple.pdf-11-KRT18

Genes (31): PSPH, DDX6, FAM50A, IARS1, ATXN10, RAD54B, ARHGAP35, CDHR2, LMOD1, EIF5, XPOT, LPCAT3, MARVELD1, ADRM1, UBR5, IRAG1, WLS, YARS1, SAR1A, EXOSC10, MGST1, PABPC1, TPM4, CTH, ACTR3, WSB2, RTN3, FDFT1, FN1, WDR82, MAT2A
Column: bmb-57-3-143-supple.pdf-12-LIMS1

Genes (5): CDKN1B, CHMP4A, KCTD10, TRMT1L, CUL7
Column: bmb-57-3-143-supple.pdf-13-COL15A1

Paper: PMC10979345
